Paper: PMC6473030 (part 1 of 2)
Source: Rummagene, which extracts columns of genes from supplementary tables. Genes are given as human symbols even where the study used another organism, and not in the table's order.

Column: Table_7.XLSX-FOXP2_targeted_TFs_in_neurons-BACH2
Caption: Interestingly, when performing enrichment analyses of the list of genes encoding such 80 proteins (**Supplementary Table 7**)  Click here for additional data file
Genes (60): ETS1 NFIA MTF2 HEY2 NR2F1 SNAI2 BHLHE40 MEIS2 LIN54 FOXO3 KLF15 KLF10 ZNF282 MNT NR1D1 NFATC2 RBPJ CREBL2 ZNF697 STAT3 SREBF2 ZHX1 HLX HES1 ZNF425 SMAD3 NR3C1 SCX SOX12 CEBPB SP3 FOXP4 UNCX ZNF33B EPAS1 EBF3 MEIS1 FEZF1 ZBTB2 POU3F3 PKNOX1 TFDP2 ZBTB7B FOXP1 IRF6 STAT4 CIC MAFK TEAD3 ZFX MYC ZNF704 ZNF692 ELF4 TBX15 NFKB1 YY1 HBP1 KLF9 ZBTB33

Column: Table_7.XLSX-Liste_of_FOXP2_regulated_genes-List_of_80_neuronal_proteins_identified_by_Oswald_et_al_Front_Cell_Neurosci_2017_as_being_regulated_by_FOXP2_in_a_human-specific_manner
Caption: Interestingly, when performing enrichment analyses of the list of genes encoding such 80 proteins (**Supplementary Table 7**)  Click here for additional data file
Genes (80): SETBP1 MAFF STAT5B NHERF1 ZDHHC3 PIM1 MRPS5 EIF4G1 MRPS6 PAN3 IL13 LRP3 LRRK2 STAT3 DCDC2 HSD17B3 RHOA PTPRQ NFE2L2 ERP44 DICER1 FOXL1 MGST2 LONRF1 GABRE TMEM200A AGO2 HSP90AA1 BACE2 ALG11 SEMA6D TNRC6A TNRC6C JAK1 MRPS10 IL2RG PAIP1 PHOX2B EIF4E SERPINH1 MRPS16 SEBOX MYH8 STAT6 ROCK1 NEU1 STAT5A KEAP1 CFTR MRPS2 RXYLT1 TBX22 PABPC1 JAK3 LRRTM2 AGO1 TNRC6B IL4 DNMBP TARBP2 CDH4 IL13RA1 MARVELD1 NFATC1 AGO4 ADAP1 SOCS5 APH1A JAK2 AGO3 MSN NR4A2 GPR160 KIF13B PCDHB16 IFI30 IL4R MYH13 CDH11 EZR

Column: Table_7.XLSX-Jensen_Tissue_Enrichment-Unnamed_4
Caption: Interestingly, when performing enrichment analyses of the list of genes encoding such 80 proteins (**Supplementary Table 7**)  Click here for additional data file
Genes (13): CDH11 STAT3 EZR IL4 HSP90AA1 LRRK2 MYH8 MRPS16 NHERF1 ROCK1 STAT5A PABPC1 AGO4

Column: Table_7.XLSX-Jensen_Tissue_Enrichment-Unnamed_5
Caption: Interestingly, when performing enrichment analyses of the list of genes encoding such 80 proteins (**Supplementary Table 7**)  Click here for additional data file
Genes (22): JAK2 NFATC1 AGO3 LRRK2 IL4 KEAP1 IL13 RHOA TMEM200A EZR JAK3 AGO2 ROCK1 MYH13 MSN STAT5B HSP90AA1 SERPINH1 PTPRQ STAT3 EIF4E CDH11

Column: Table_7.XLSX-Jensen_Tissue_Enrichment-Unnamed_6
Caption: Interestingly, when performing enrichment analyses of the list of genes encoding such 80 proteins (**Supplementary Table 7**)  Click here for additional data file
Genes (21): KEAP1 MRPS16 HSP90AA1 LRP3 CDH11 ROCK1 STAT6 STAT5B IL4R RHOA MGST2 IFI30 EIF4E JAK2 MRPS10 LRRK2 TMEM200A MSN PTPRQ CFTR TNRC6A

Column: Table_7.XLSX-Jensen_Tissue_Enrichment-Unnamed_7
Caption: Interestingly, when performing enrichment analyses of the list of genes encoding such 80 proteins (**Supplementary Table 7**)  Click here for additional data file
Genes (16): MRPS2 STAT6 ROCK1 IL2RG RHOA MGST2 IL13 EIF4G1 ZDHHC3 KEAP1 HSP90AA1 STAT3 IFI30 IL4R LRRK2 MRPS10

Column: Table_7.XLSX-Jensen_Tissue_Enrichment-Unnamed_8
Caption: Interestingly, when performing enrichment analyses of the list of genes encoding such 80 proteins (**Supplementary Table 7**)  Click here for additional data file
Genes (13): PABPC1 KEAP1 LRP3 STAT6 NHERF1 JAK2 MGST2 APH1A STAT3 ZDHHC3 IFI30 LRRK2 MRPS10

Column: Table_7.XLSX-Jensen_Tissue_Enrichment-Unnamed_9
Caption: Interestingly, when performing enrichment analyses of the list of genes encoding such 80 proteins (**Supplementary Table 7**)  Click here for additional data file
Genes (14): IL13 ZDHHC3 MGST2 MRPS10 CDH4 BACE2 PABPC1 MRPS6 RHOA IFI30 KIF13B APH1A NHERF1 KEAP1

Column: Table_7.XLSX-Jensen_Tissue_Enrichment-Unnamed_10
Caption: Interestingly, when performing enrichment analyses of the list of genes encoding such 80 proteins (**Supplementary Table 7**)  Click here for additional data file
Genes (16): KIF13B NHERF1 CDH11 IFI30 IL2RG CDH4 SERPINH1 JAK1 KEAP1 PIM1 LRP3 LRRTM2 ZDHHC3 BACE2 JAK2 MRPS10

Column: Table_7.XLSX-Jensen_Tissue_Enrichment-Unnamed_11
Caption: Interestingly, when performing enrichment analyses of the list of genes encoding such 80 proteins (**Supplementary Table 7**)  Click here for additional data file
Genes (17): ZDHHC3 IFI30 MSN EZR IL2RG EIF4G1 JAK3 MYH13 SERPINH1 PIM1 CDH4 APH1A KIF13B NHERF1 NEU1 LRRTM2 DICER1

Column: Table_7.XLSX-Jensen_Tissue_Enrichment-Unnamed_12
Caption: Interestingly, when performing enrichment analyses of the list of genes encoding such 80 proteins (**Supplementary Table 7**)  Click here for additional data file
Genes (15): CDH4 NHERF1 DICER1 KIF13B IL2RG SERPINH1 LRRTM2 RHOA JAK1 JAK2 NEU1 ZDHHC3 PABPC1 PIM1 STAT6

Column: Table_7.XLSX-Jensen_Tissue_Enrichment-Unnamed_13
Caption: Interestingly, when performing enrichment analyses of the list of genes encoding such 80 proteins (**Supplementary Table 7**)  Click here for additional data file
Genes (16): APH1A SERPINH1 KIF13B IFI30 NHERF1 JAK1 EZR LRRTM2 HSP90AA1 NEU1 PIM1 JAK2 EIF4G1 PABPC1 CFTR STAT6

Column: Table_7.XLSX-Jensen_Tissue_Enrichment-Unnamed_14
Caption: Interestingly, when performing enrichment analyses of the list of genes encoding such 80 proteins (**Supplementary Table 7**)  Click here for additional data file
Genes (18): MYH13 HSP90AA1 NHERF1 NEU1 EZR SERPINH1 IL2RG KIF13B PIM1 JAK1 JAK2 STAT6 MRPS2 GABRE STAT5B EIF4E RHOA JAK3

Column: Table_7.XLSX-Jensen_Tissue_Enrichment-Unnamed_15
Caption: Interestingly, when performing enrichment analyses of the list of genes encoding such 80 proteins (**Supplementary Table 7**)  Click here for additional data file
Genes (16): NEU1 PAIP1 SERPINH1 EIF4E LRRTM2 RHOA JAK2 PIM1 SEBOX STAT6 KIF13B DICER1 IL13RA1 JAK1 HSP90AA1 NFE2L2

Column: Table_7.XLSX-Jensen_Tissue_Enrichment-Unnamed_16
Caption: Interestingly, when performing enrichment analyses of the list of genes encoding such 80 proteins (**Supplementary Table 7**)  Click here for additional data file
Genes (18): MRPS2 STAT5B HSP90AA1 EIF4E MYH13 STAT6 PIM1 SERPINH1 JAK3 IL4 JAK2 JAK1 KIF13B MRPS6 STAT3 IL13RA1 EIF4G1 PAIP1

Column: Table_7.XLSX-Jensen_Tissue_Enrichment-Unnamed_17
Caption: Interestingly, when performing enrichment analyses of the list of genes encoding such 80 proteins (**Supplementary Table 7**)  Click here for additional data file
Genes (17): SERPINH1 STAT5B JAK2 MRPS5 JAK3 KIF13B STAT5A IL4R DICER1 IL13RA1 EIF4E JAK1 MSN MYH13 HSP90AA1 STAT6 SEMA6D

Column: Table_7.XLSX-Jensen_Tissue_Enrichment-Unnamed_18
Caption: Interestingly, when performing enrichment analyses of the list of genes encoding such 80 proteins (**Supplementary Table 7**)  Click here for additional data file
Genes (18): IL13RA1 SEBOX STAT3 STAT6 KIF13B EIF4E RHOA JAK2 DCDC2 PAIP1 JAK1 IL13 HSP90AA1 SEMA6D MRPS5 PIM1 STAT5A STAT5B

Column: Table_7.XLSX-Jensen_Tissue_Enrichment-Unnamed_19
Caption: Interestingly, when performing enrichment analyses of the list of genes encoding such 80 proteins (**Supplementary Table 7**)  Click here for additional data file
Genes (16): GABRE STAT3 MSN DICER1 EIF4E SEBOX SETBP1 JAK3 MRPS2 HSP90AA1 IL13RA1 JAK1 STAT5B RHOA STAT6 IL4R

Column: Table_7.XLSX-Jensen_Tissue_Enrichment-Unnamed_20
Caption: Interestingly, when performing enrichment analyses of the list of genes encoding such 80 proteins (**Supplementary Table 7**)  Click here for additional data file
Genes (19): PAIP1 FOXL1 STAT5A JAK2 IL4R DCDC2 MSN IL13 AGO2 JAK1 RXYLT1 MRPS5 SEMA6D LONRF1 MYH8 HSP90AA1 DICER1 MRPS2 STAT3

Column: Table_7.XLSX-Jensen_Tissue_Enrichment-Unnamed_21
Caption: Interestingly, when performing enrichment analyses of the list of genes encoding such 80 proteins (**Supplementary Table 7**)  Click here for additional data file
Genes (20): PABPC1 MSN SEBOX EIF4E JAK1 DICER1 JAK2 IL4R STAT3 MRPS2 DCDC2 IL13 STAT5B MYH8 FOXL1 SEMA6D MRPS6 EZR RHOA IL13RA1

Column: Table_7.XLSX-Jensen_Tissue_Enrichment-Unnamed_22
Caption: Interestingly, when performing enrichment analyses of the list of genes encoding such 80 proteins (**Supplementary Table 7**)  Click here for additional data file
Genes (19): EZR DCDC2 SEBOX JAK2 HSP90AA1 MRPS5 IL13 MRPS6 DICER1 STAT3 STAT5B PABPC1 JAK3 SEMA6D EIF4E STAT5A ERP44 MRPS2 IL13RA1

Column: Table_7.XLSX-Jensen_Tissue_Enrichment-Unnamed_23
Caption: Interestingly, when performing enrichment analyses of the list of genes encoding such 80 proteins (**Supplementary Table 7**)  Click here for additional data file
Genes (16): MRPS5 MRPS2 SEBOX EZR PAIP1 CFTR STAT3 JAK3 MSN MRPS6 RHOA STAT5A STAT5B DNMBP DICER1 HSP90AA1

Column: Table_7.XLSX-Jensen_Tissue_Enrichment-Unnamed_24
Caption: Interestingly, when performing enrichment analyses of the list of genes encoding such 80 proteins (**Supplementary Table 7**)  Click here for additional data file
Genes (19): RHOA MSN MRPS6 JAK1 STAT5B HSP90AA1 DICER1 NFE2L2 CFTR MRPS5 SEBOX SETBP1 BACE2 FOXL1 PAN3 IL4R MRPS2 AGO4 ERP44

Column: Table_7.XLSX-Jensen_Tissue_Enrichment-Unnamed_25
Caption: Interestingly, when performing enrichment analyses of the list of genes encoding such 80 proteins (**Supplementary Table 7**)  Click here for additional data file
Genes (18): DICER1 AGO3 STAT3 MRPS5 IL13RA1 JAK1 MRPS6 RHOA MAFF DCDC2 MSN SETBP1 CDH11 STAT5A AGO4 DNMBP FOXL1 HSP90AA1

Column: Table_7.XLSX-Jensen_Tissue_Enrichment-Unnamed_26
Caption: Interestingly, when performing enrichment analyses of the list of genes encoding such 80 proteins (**Supplementary Table 7**)  Click here for additional data file
Genes (18): RHOA ERP44 IL4R STAT5B AGO2 ROCK1 MYH8 BACE2 AGO3 MRPS5 CDH11 SEBOX GPR160 PAN3 MRPS6 SOCS5 DICER1 MRPS2

Column: Table_7.XLSX-Jensen_Tissue_Enrichment-Unnamed_27
Caption: Interestingly, when performing enrichment analyses of the list of genes encoding such 80 proteins (**Supplementary Table 7**)  Click here for additional data file
Genes (19): TARBP2 BACE2 SETBP1 RHOA ROCK1 PABPC1 EZR HSP90AA1 HSD17B3 MRPS5 CDH11 MRPS6 STAT5B MYH8 STAT3 AGO2 DNMBP MSN RXYLT1

Column: Table_7.XLSX-Jensen_Tissue_Enrichment-Unnamed_28
Caption: Interestingly, when performing enrichment analyses of the list of genes encoding such 80 proteins (**Supplementary Table 7**)  Click here for additional data file
Genes (18): SETBP1 MRPS5 PAN3 ERP44 DCDC2 TNRC6A PABPC1 STAT3 GPR160 NFATC1 EZR RHOA MGST2 TARBP2 MAFF SEBOX CDH11 HSP90AA1

Column: Table_7.XLSX-Jensen_Tissue_Enrichment-Unnamed_29
Caption: Interestingly, when performing enrichment analyses of the list of genes encoding such 80 proteins (**Supplementary Table 7**)  Click here for additional data file
Genes (17): GPR160 PABPC1 MYH8 NFE2L2 AGO2 SEMA6D RHOA ERP44 CFTR DICER1 EZR IL2RG BACE2 LRP3 MRPS2 CDH11 TNRC6C

Column: Table_7.XLSX-Jensen_Tissue_Enrichment-Unnamed_30
Caption: Interestingly, when performing enrichment analyses of the list of genes encoding such 80 proteins (**Supplementary Table 7**)  Click here for additional data file
Genes (17): EZR BACE2 RXYLT1 DNMBP TNRC6B NHERF1 AGO2 MSN CDH11 PABPC1 CFTR AGO4 SETBP1 MRPS5 MRPS6 APH1A STAT3

Column: Table_7.XLSX-Jensen_Tissue_Enrichment-Unnamed_31
Caption: Interestingly, when performing enrichment analyses of the list of genes encoding such 80 proteins (**Supplementary Table 7**)  Click here for additional data file
Genes (20): SETBP1 GPR160 EIF4G1 RHOA ROCK1 NEU1 MRPS2 NFATC1 PCDHB16 DCDC2 EZR RXYLT1 MYH8 CDH11 PAN3 NHERF1 CFTR PABPC1 MRPS5 AGO3

Column: Table_7.XLSX-Jensen_Tissue_Enrichment-Unnamed_32
Caption: Interestingly, when performing enrichment analyses of the list of genes encoding such 80 proteins (**Supplementary Table 7**)  Click here for additional data file
Genes (19): RXYLT1 NFATC1 HSD17B3 SETBP1 RHOA CDH11 DICER1 PABPC1 MYH8 ERP44 AGO3 TNRC6A MSN NEU1 EZR ROCK1 CFTR SERPINH1 GPR160

Column: Table_7.XLSX-Jensen_Tissue_Enrichment-Unnamed_33
Caption: Interestingly, when performing enrichment analyses of the list of genes encoding such 80 proteins (**Supplementary Table 7**)  Click here for additional data file
Genes (18): MGST2 MYH8 RXYLT1 TNRC6C DICER1 NFE2L2 MYH13 AGO2 SERPINH1 EZR PABPC1 ROCK1 CFTR AGO4 DNMBP CDH11 MRPS6 NFATC1

Column: Table_7.XLSX-Jensen_Tissue_Enrichment-Unnamed_34
Caption: Interestingly, when performing enrichment analyses of the list of genes encoding such 80 proteins (**Supplementary Table 7**)  Click here for additional data file
Genes (20): AGO2 EIF4G1 TNRC6B APH1A MAFF MYH13 RXYLT1 FOXL1 ERP44 PABPC1 AGO4 MGST2 EZR LRP3 STAT6 AGO3 PAN3 MRPS5 MYH8 CFTR

Column: Table_7.XLSX-Jensen_Tissue_Enrichment-Unnamed_35
Caption: Interestingly, when performing enrichment analyses of the list of genes encoding such 80 proteins (**Supplementary Table 7**)  Click here for additional data file
Genes (17): AGO4 EZR AGO3 AGO2 STAT6 GABRE DICER1 APH1A EIF4G1 PABPC1 NFE2L2 NHERF1 DNMBP ROCK1 MYH8 RHOA CFTR

Column: Table_7.XLSX-Jensen_Tissue_Enrichment-Unnamed_36
Caption: Interestingly, when performing enrichment analyses of the list of genes encoding such 80 proteins (**Supplementary Table 7**)  Click here for additional data file
Genes (19): GABRE ERP44 AGO3 HSD17B3 PABPC1 NEU1 TARBP2 EZR TNRC6B PAN3 MRPS6 AGO2 TBX22 ROCK1 NHERF1 CFTR TNRC6A EIF4E AGO1

Column: Table_7.XLSX-Jensen_Tissue_Enrichment-Unnamed_37
Caption: Interestingly, when performing enrichment analyses of the list of genes encoding such 80 proteins (**Supplementary Table 7**)  Click here for additional data file
Genes (17): EZR ROCK1 AGO4 NFE2L2 EIF4E PAIP1 MGST2 ERP44 TBX22 MAFF HSD17B3 DNMBP EIF4G1 CFTR TNRC6A SERPINH1 MRPS5

Column: Table_7.XLSX-Jensen_Tissue_Enrichment-Unnamed_38
Caption: Interestingly, when performing enrichment analyses of the list of genes encoding such 80 proteins (**Supplementary Table 7**)  Click here for additional data file
Genes (18): AGO3 TNRC6C LRP3 STAT6 DNMBP AGO1 EIF4G1 SERPINH1 TNRC6B CFTR PAN3 MGST2 MYH8 NFE2L2 PAIP1 AGO4 STAT5A MYH13

Column: Table_7.XLSX-Jensen_Tissue_Enrichment-Unnamed_39
Caption: Interestingly, when performing enrichment analyses of the list of genes encoding such 80 proteins (**Supplementary Table 7**)  Click here for additional data file
Genes (17): LRP3 STAT5B MAFF AGO3 PABPC1 ERP44 STAT6 TNRC6B STAT5A IL2RG EIF4G1 ROCK1 TNRC6A PAN3 APH1A AGO4 LONRF1

Column: Table_7.XLSX-Jensen_Tissue_Enrichment-Unnamed_40
Caption: Interestingly, when performing enrichment analyses of the list of genes encoding such 80 proteins (**Supplementary Table 7**)  Click here for additional data file
Genes (16): GABRE EIF4G1 NFE2L2 AGO3 AGO2 IL2RG MAFF ROCK1 STAT5B PABPC1 NHERF1 HSD17B3 STAT3 APH1A PAN3 LONRF1

Column: Table_7.XLSX-Jensen_Tissue_Enrichment-Unnamed_41
Caption: Interestingly, when performing enrichment analyses of the list of genes encoding such 80 proteins (**Supplementary Table 7**)  Click here for additional data file
Genes (15): GABRE EIF4E MYH8 HSD17B3 EZR MGST2 ROCK1 STAT3 SETBP1 AGO2 SERPINH1 MSN NHERF1 TNRC6B APH1A

Column: Table_7.XLSX-Jensen_Tissue_Enrichment-Unnamed_42
Caption: Interestingly, when performing enrichment analyses of the list of genes encoding such 80 proteins (**Supplementary Table 7**)  Click here for additional data file
Genes (15): SOCS5 NHERF1 CDH11 EZR NEU1 EIF4G1 DCDC2 PAIP1 MSN MYH13 MGST2 EIF4E PABPC1 LRP3 AGO1

Column: Table_7.XLSX-Jensen_Tissue_Enrichment-Unnamed_43
Caption: Interestingly, when performing enrichment analyses of the list of genes encoding such 80 proteins (**Supplementary Table 7**)  Click here for additional data file
Genes (14): STAT6 SOCS5 LRP3 AGO1 TBX22 IL2RG NEU1 PCDHB16 PAIP1 CFTR SERPINH1 NFATC1 AGO2 STAT5A

Column: Table_7.XLSX-Jensen_Tissue_Enrichment-Unnamed_44
Caption: Interestingly, when performing enrichment analyses of the list of genes encoding such 80 proteins (**Supplementary Table 7**)  Click here for additional data file
Genes (14): TARBP2 STAT5A EZR TNRC6A NEU1 STAT6 PABPC1 LONRF1 STAT5B MYH13 IL2RG APH1A SERPINH1 SOCS5

Column: Table_7.XLSX-Jensen_Tissue_Enrichment-Unnamed_45
Caption: Interestingly, when performing enrichment analyses of the list of genes encoding such 80 proteins (**Supplementary Table 7**)  Click here for additional data file
Genes (16): LONRF1 AGO1 STAT3 STAT6 NHERF1 TNRC6C AGO2 EIF4E STAT5A ERP44 TNRC6B STAT5B MYH13 NFE2L2 APH1A SERPINH1

Column: Table_7.XLSX-Jensen_Tissue_Enrichment-Unnamed_46
Caption: Interestingly, when performing enrichment analyses of the list of genes encoding such 80 proteins (**Supplementary Table 7**)  Click here for additional data file
Genes (16): ERP44 MSN DNMBP TNRC6B TBX22 STAT5B EZR STAT3 CFTR PAIP1 STAT6 LONRF1 GABRE EIF4G1 NHERF1 NEU1

Column: Table_7.XLSX-Jensen_Tissue_Enrichment-Unnamed_47
Caption: Interestingly, when performing enrichment analyses of the list of genes encoding such 80 proteins (**Supplementary Table 7**)  Click here for additional data file
Genes (15): TBX22 NEU1 LONRF1 EIF4E STAT3 DCDC2 DNMBP GABRE AGO1 MSN SOCS5 PAN3 SERPINH1 TNRC6B EIF4G1

Column: Table_7.XLSX-Jensen_Tissue_Enrichment-Unnamed_48
Caption: Interestingly, when performing enrichment analyses of the list of genes encoding such 80 proteins (**Supplementary Table 7**)  Click here for additional data file
Genes (15): TARBP2 NEU1 MAFF STAT5A DCDC2 STAT6 MSN MYH13 TNRC6A EIF4G1 GABRE PAIP1 PAN3 EIF4E PHOX2B

Column: Table_7.XLSX-Jensen_Tissue_Enrichment-Unnamed_49
Caption: Interestingly, when performing enrichment analyses of the list of genes encoding such 80 proteins (**Supplementary Table 7**)  Click here for additional data file
Genes (13): MAFF EIF4E ERP44 STAT6 STAT5B TARBP2 NFATC1 SERPINH1 PAIP1 SOCS5 NFE2L2 PCDHB16 LONRF1

Column: Table_7.XLSX-Jensen_Tissue_Enrichment-Unnamed_50
Caption: Interestingly, when performing enrichment analyses of the list of genes encoding such 80 proteins (**Supplementary Table 7**)  Click here for additional data file
Genes (12): MYH13 SOCS5 TNRC6B GABRE AGO2 LONRF1 PAIP1 STAT5A ERP44 TNRC6C DNMBP STAT3

Column: Table_7.XLSX-Jensen_Tissue_Enrichment-Unnamed_51
Caption: Interestingly, when performing enrichment analyses of the list of genes encoding such 80 proteins (**Supplementary Table 7**)  Click here for additional data file
Genes (13): EIF4E IL4 ERP44 SOCS5 STAT5A AGO1 PAN3 DNMBP STAT6 STAT5B GABRE EIF4G1 MSN

Column: Table_7.XLSX-Jensen_Tissue_Enrichment-Unnamed_52
Caption: Interestingly, when performing enrichment analyses of the list of genes encoding such 80 proteins (**Supplementary Table 7**)  Click here for additional data file
Genes (12): STAT5A LONRF1 ERP44 DNMBP STAT3 STAT5B EIF4E NFATC1 PCDHB16 PAIP1 MAFF TNRC6A

Column: Table_7.XLSX-Jensen_Tissue_Enrichment-Unnamed_53
Caption: Interestingly, when performing enrichment analyses of the list of genes encoding such 80 proteins (**Supplementary Table 7**)  Click here for additional data file
Genes (14): AGO2 STAT5B NFE2L2 STAT3 PAIP1 PAN3 TNRC6C GABRE EIF4E PCDHB16 TNRC6B SOCS5 DNMBP MSN

Column: Table_7.XLSX-Jensen_Tissue_Enrichment-Unnamed_54
Caption: Interestingly, when performing enrichment analyses of the list of genes encoding such 80 proteins (**Supplementary Table 7**)  Click here for additional data file
Genes (14): SOCS5 ERP44 TNRC6A TNRC6B STAT3 EIF4E AGO2 PAIP1 DCDC2 STAT5A EIF4G1 MSN MAFF PAN3

Column: Table_7.XLSX-Jensen_Tissue_Enrichment-Unnamed_55
Caption: Interestingly, when performing enrichment analyses of the list of genes encoding such 80 proteins (**Supplementary Table 7**)  Click here for additional data file
Genes (12): AGO2 TARBP2 MSN EIF4G1 NFE2L2 PAIP1 PCDHB16 SOCS5 DNMBP STAT5B STAT5A TNRC6A

Column: Table_7.XLSX-Jensen_Tissue_Enrichment-Unnamed_56
Caption: Interestingly, when performing enrichment analyses of the list of genes encoding such 80 proteins (**Supplementary Table 7**)  Click here for additional data file
Genes (12): STAT5B SOCS5 PAN3 TNRC6C NFE2L2 STAT3 NFATC1 DCDC2 AGO2 AGO1 STAT5A EIF4G1

Column: Table_7.XLSX-Jensen_Tissue_Enrichment-Unnamed_57
Caption: Interestingly, when performing enrichment analyses of the list of genes encoding such 80 proteins (**Supplementary Table 7**)  Click here for additional data file
Genes (11): STAT5B EIF4G1 TNRC6A MAFF STAT3 TARBP2 NFATC1 MSN STAT5A ERP44 AGO1

Column: Table_7.XLSX-Jensen_Tissue_Enrichment-Unnamed_58
Caption: Interestingly, when performing enrichment analyses of the list of genes encoding such 80 proteins (**Supplementary Table 7**)  Click here for additional data file
Genes (10): TNRC6C TARBP2 STAT3 STAT5B NFE2L2 PCDHB16 DNMBP MSN TNRC6A DCDC2

Column: Table_7.XLSX-Jensen_Tissue_Enrichment-Unnamed_59
Caption: Interestingly, when performing enrichment analyses of the list of genes encoding such 80 proteins (**Supplementary Table 7**)  Click here for additional data file
Genes (10): ERP44 DCDC2 TNRC6B MSN PAN3 AGO2 NFATC1 TNRC6C STAT3 NFE2L2

Column: Table_7.XLSX-Jensen_Tissue_Enrichment-Unnamed_60
Caption: Interestingly, when performing enrichment analyses of the list of genes encoding such 80 proteins (**Supplementary Table 7**)  Click here for additional data file
Genes (10): MAFF DCDC2 DNMBP TNRC6B MSN AGO1 TARBP2 ERP44 EIF4G1 NFATC1
